Paper: PMC9966228
Gene lists read by software from the paper's tables and supplementary files (Rummagene). Names were converted to human gene symbols, whatever the organism studied; row order is not kept.

Column: ijms-24-04106.nxml--Gene
Caption: cases, with a high incidence of arrhythmias accompanied by varying degrees of muscular defects (**Table 2**)  Knockdown/knock-out animal models of ACM genes in zebrafishDSC2ILKilkJUPLMNAlamin ASCN5Ascn5Labscn5Laa; scn5LabPKP2ACTN2FLNCflncbflnca;flncbDESDSPdspa; dspbTTNttn.2−/−ttn.2tv/+ttn.1/−;ttn.2−/−TP63TMEM43
Genes (19): SCN5A, CDH2, JUP, PKP2, TMEM43, ILK, FLNC, LMNA, CTNNA3, DSG2, SORBS2, PLN, TP63, DSC2, TTN, DSP, RYR2, TGFB3, ACTN2
